Paper: PMC3306771
Gene lists read by software from the paper's tables and supplementary files (Rummagene). Names were converted to human gene symbols, whatever the organism studied; row order is not kept.

Column: v1.xml-Table_1-Protein_name
Genes (34): ARHGAP19, ARHGDIA, ASIC1, ATXN3, EP300, EWSR1, FOXO4, HAP1, HDAC3, HDAC6, KAT2B, KCTD10, NCOR1, NEDD8, OTUB2, PICK1, PML, PRKN, RAD23A, RAD23B, SELENOS, STUB1, SUMO1, SYVN1, TBP, TEX11, TUBB, UBB, UBE3A, UBE4B, UBQLN1, USP13, VCP, WT1

Column: v1.xml-Table_3-Protein_name
Genes (21): ACOX1, AGAP3, ATF2, ATXN2, ATXN3, DNAJC7, FAF2, HSF1, HSPA1A, HSPB8, IGF2BP2, KDM2A, MBNL1, NFAT5, PABPC1, SIN3A, STUB1, TRIM71, UBXN4, USP47, VCP
